Gene lists read by software from the paper's tables and supplementary files (Rummagene). Names were converted to human gene symbols, whatever the organism studied; row order is not kept.

Genes (16): HSD17B2, CEMIP, FBXO32, SERPINB3, BEAN1, CLIC3, KRT6A, NNMT, MB, NOTCH3, KRT14, STON1, SERPINB4, GNG7, MAP7D2, IGFBP3
Column: 1423-0127-18-45.nxml--Gene_Symbol
Caption: Three technical replicates of BPH-1 cells were cultured in **3**  The ten most upregulated and down regulated BPH-1 genes in response to stroma, in 3D cultureMAP7D2IGFBP3STON1BEANFBXO32GNG7NOTCH3MBCLIC3KRT6A /// KRT6B /// KRT6CNNMTKIAA1199KRT6AHSD17B2KRT14SERPINB3 /// SERPINB4SERPINB3SERPINB4

Paper: PMC3141633
